Paper: PMC3001085
Gene lists read by software from the paper's tables and supplementary files (Rummagene). Names were converted to human gene symbols, whatever the organism studied; row order is not kept.

Column: supp_gkq718_Kriegel_et_al_Suppl_Table_2_protein_identification.xls-diff_exp_proteins-Unnamed_4
Caption: Supplementary Data
Genes (32): ACTB, ACTN4, ATP5PD, CCT3, CTSD, ECH1, ECHS1, EIF3I, EIF4A1, ERP29, EZR, HNRNPA2B1, HNRNPD, HNRNPK, HNRNPL, HSP90AB1, HSPA5, HSPD1, KRT18, LMNA, MSN, NPM1, PA2G4, PDIA3, PRDX3, PSPC1, RBM8A, TMOD3, TPM1, TUBA1B, TUBB, ZNF160

Column: supp_gkq718_Kriegel_et_al_Suppl_Table_2_protein_identification.xls-diff_exp_proteins-Unnamed_13
Caption: Supplementary Data
Genes (27): ARPC2, CPT1A, EIF4A2, F13A1, FAM3C, HNRNPK, HSP90AA1, HSPD1, MPP2, MSH4, NDUFS5, PARD6A, PCYT2, PIK3CA, PLEKHG1, PRPF40A, PTPN11, RAB7B, RANBP10, REEP5, SYNJ1, THNSL1, TPM3, TUBA1A, TUBA3C, TYW1, WNT5B

Column: gkq718.nxml--Gene_symbol
Caption: segment of the 3′-UTR of SOD2. The segment included the predicted miR-382 binding site (**Table 3**)  3′-UTR reporter constructsSOD2NPM1PSPC1HSPD1ECH1
Genes (33): ACTB, ACTN4, ATP5PD, CCT3, CTSD, ECH1, ECHS1, EIF3I, EIF4A1, ERP29, EZR, HNRNPA2B1, HNRNPD, HNRNPK, HNRNPL, HSP90AB1, HSPA5, HSPD1, KRT18, LMNA, MSN, NPM1, PA2G4, PDIA3, PRDX3, PSPC1, RBM8A, SOD2, TMOD3, TPM1, TUBA1B, TUBB, ZNF160

Column: gkq718.nxml--Protein_target
Caption: segment of the 3′-UTR of SOD2. The segment included the predicted miR-382 binding site (**Table 3**)  3′-UTR reporter constructsSOD2NPM1PSPC1HSPD1ECH1
Genes (27): ACTN4, CCT3, CTSD, ECH1, EIF3I, ERLIN2, ERP29, EZR, HNRNPA2B1, HNRNPD, HNRNPK, HNRNPL, HSP90AB1, HSPA5, HSPD1, LMNA, MSN, NPM1, PDIA3, PRDX3, PSPC1, RBM8A, SOD2, TMOD3, TPM1, TUBB, ZNF160

Column: gkq718.nxml--Target
Caption: segment of the 3′-UTR of SOD2. The segment included the predicted miR-382 binding site (**Table 3**)  3′-UTR reporter constructsSOD2NPM1PSPC1HSPD1ECH1
Genes (5): ECH1, HSPD1, NPM1, PSPC1, SOD2

Column: supp_gkq718_Kriegel_et_al_Suppl_Table_4_miR_vs_mRNA.xls-miR_vs_mRNA-Unnamed_1
Caption: Supplementary Data
Genes (18): CCN5, CNGA3, FGD3, GABRG3, H4C8, HHIPL2, IGDCC3, KIF17, LRRC7, MYOZ3, NKD2, PRSS21, RBP2, SERPINF2, SPATA6L, TH, UBE2NL, VWF

Column: supp_gkq718_Kriegel_et_al_Suppl_Table_4_miR_vs_mRNA.xls-miR_vs_mRNA-Unnamed_2
Caption: Supplementary Data
Genes (17): CCN5, CNGA3, FGD3, GABRG3, H4C8, HHIPL2, IGDCC3, KIF17, LRRC7, MYOZ3, NKD2, PRSS21, RBP2, SERPINF2, TH, UBE2NL, VWF

Column: supp_gkq718_Kriegel_et_al_Suppl_Table_4_miR_vs_mRNA.xls-miR_vs_mRNA-Unnamed_7
Caption: Supplementary Data
Genes (27): ADAM11, C6orf118, C8B, CNGA3, CST1, DDC, DLX4, DPT, EFNB3, FCER1G, GAS7, ITGAM, IZUMO4, KIF17, KLHDC8A, KRT16, LCN2, MYL3, PLA2G2E, RELN, ROS1, SLC6A18, SNED1, STRA6, THEMIS2, TNN, YPEL4

Column: supp_gkq718_Kriegel_et_al_Suppl_Table_4_miR_vs_mRNA.xls-miR_vs_mRNA-Unnamed_8
Caption: Supplementary Data
Genes (24): ADAM11, C8B, CNGA3, CST1, DDC, DLX4, DPT, EFNB3, FCER1G, GAS7, ITGAM, KIF17, KLHDC8A, KRT16, LCN2, MYL3, PLA2G2E, RELN, ROS1, SLC6A18, SNED1, STRA6, TNN, YPEL4

Column: supp_gkq718_Kriegel_et_al_Suppl_Table_4_miR_vs_mRNA.xls-miR_vs_mRNA-Unnamed_13
Caption: Supplementary Data
Genes (10): ARMC2, B3GALT2, IL3, MORN5, NEB, NFE2, PRDM5, RAB40A, SNX21, TCEAL2

Column: supp_gkq718_Kriegel_et_al_Suppl_Table_4_miR_vs_mRNA.xls-miR_vs_mRNA-Unnamed_14
Caption: Supplementary Data
Genes (9): ARMC2, B3GALT2, IL3, NEB, NFE2, PRDM5, RAB40A, SNX21, TCEAL2

Column: supp_gkq718_Kriegel_et_al_Suppl_Table_4_miR_vs_mRNA.xls-miR_vs_mRNA-Unnamed_19; supp_gkq718_Kriegel_et_al_Suppl_Table_4_miR_vs_mRNA.xls-miR_vs_mRNA-Unnamed_20
Caption: Supplementary Data
Genes (18): BCAM, CD209, DBX1, GKN1, GRIA4, H4C8, ITGAX, KLHL6, LANCL3, LRRC7, MMD2, MPP4, MYL3, RAB40A, RGS4, ST8SIA1, VWF, ZNF474

Column: supp_gkq718_Kriegel_et_al_Suppl_Table_4_miR_vs_mRNA.xls-miR_vs_mRNA-Unnamed_25
Caption: Supplementary Data
Genes (16): ABCC9, C6orf118, COL10A1, CREBL2, DOCK4, MPP4, MRC1, PIWIL1, PON1, PRKCB, RGS4, ROBO2, SCIN, SOCS1, THEMIS2, ZSWIM2

Column: supp_gkq718_Kriegel_et_al_Suppl_Table_4_miR_vs_mRNA.xls-miR_vs_mRNA-Unnamed_26
Caption: Supplementary Data
Genes (14): ABCC9, COL10A1, CREBL2, DOCK4, MPP4, MRC1, PIWIL1, PON1, PRKCB, RGS4, ROBO2, SCIN, SOCS1, ZSWIM2

Column: supp_gkq718_Kriegel_et_al_Suppl_Table_4_miR_vs_mRNA.xls-miR_vs_mRNA-Unnamed_31
Caption: Supplementary Data
Genes (11): ANGPTL4, C10orf120, IGDCC3, LEFTY2, MORN5, PASD1, ROBO2, SLC22A13, SNX21, TMIE, TNP2

Column: supp_gkq718_Kriegel_et_al_Suppl_Table_4_miR_vs_mRNA.xls-miR_vs_mRNA-Unnamed_32
Caption: Supplementary Data
Genes (9): ANGPTL4, IGDCC3, LEFTY2, PASD1, ROBO2, SLC22A13, SNX21, TMIE, TNP2

Column: supp_gkq718_Kriegel_et_al_Suppl_Table_4_miR_vs_mRNA.xls-miR_vs_mRNA-Unnamed_37
Caption: Supplementary Data
Genes (22): ADAM11, ADAM8, ALDH1A1, C6orf118, CNGA3, CSF1, GABRB2, GDF11, KSR1, LHCGR, LRFN2, MAP7D2, MMP1, MYLK2, PDZRN4, PLCL2, PRLH, RBP2, RGS4, ROS1, ST8SIA1, TEP1

Column: supp_gkq718_Kriegel_et_al_Suppl_Table_4_miR_vs_mRNA.xls-miR_vs_mRNA-Unnamed_38
Caption: Supplementary Data
Genes (21): ADAM11, ADAM8, ALDH1A1, CNGA3, CSF1, GABRB2, GDF11, KSR1, LHCGR, LRFN2, MAP7D2, MMP1, MYLK2, PDZRN4, PLCL2, PRLH, RBP2, RGS4, ROS1, ST8SIA1, TEP1

Column: supp_gkq718_Kriegel_et_al_Suppl_Table_4_miR_vs_mRNA.xls-miR_vs_mRNA-Unnamed_43
Caption: Supplementary Data
Genes (18): ABCA12, ADAM11, AGBL4, CAMK2B, ENTREP1, FCER1G, GDF11, KLHL6, LRFN2, MIA2, MYL1, PLPP4, PRG4, ROBO2, SEMA7A, SOCS1, SOX9, VIP

Column: supp_gkq718_Kriegel_et_al_Suppl_Table_4_miR_vs_mRNA.xls-miR_vs_mRNA-Unnamed_44
Caption: Supplementary Data
Genes (17): ABCA12, ADAM11, AGBL4, CAMK2B, FCER1G, GDF11, KLHL6, LRFN2, MIA2, MYL1, PLPP4, PRG4, ROBO2, SEMA7A, SOCS1, SOX9, VIP

Column: supp_gkq718_Kriegel_et_al_Suppl_Table_4_miR_vs_mRNA.xls-miR_vs_mRNA-Unnamed_49; supp_gkq718_Kriegel_et_al_Suppl_Table_4_miR_vs_mRNA.xls-miR_vs_mRNA-Unnamed_50
Caption: Supplementary Data
Genes (16): APOL4, ARMC2, CER1, EMX1, GAS2, GKN1, KRTAP10-10, LMO3, LRFN2, MAGI2, MMP1, OR10K1, PASD1, PLA2G5, SCTR, SLC2A5

Column: supp_gkq718_Kriegel_et_al_Suppl_Table_4_miR_vs_mRNA.xls-miR_vs_mRNA-Unnamed_55; supp_gkq718_Kriegel_et_al_Suppl_Table_4_miR_vs_mRNA.xls-miR_vs_mRNA-Unnamed_56
Caption: Supplementary Data
Genes (18): ADAMTS2, ADGRF4, CXCL3, ETV7, GKN1, IL1R2, KLRD1, KRTAP4-1, MMP10, MYOZ3, OR4D5, OR5K3, PITPNM3, PLN, SNAP91, SOCS1, TPH2, WNT8A

Column: supp_gkq718_Kriegel_et_al_Suppl_Table_4_miR_vs_mRNA.xls-miR_vs_mRNA-Unnamed_61
Caption: Supplementary Data
Genes (18): ACOX2, BCL2L15, C10orf120, CGB5, HS3ST1, ILDR1, KLRD1, LILRA6, OR2J2, OSR1, SACK1E, SCIN, SORL1, TCEAL2, TEP1, TIPE3, TLX2, TMC8

Column: supp_gkq718_Kriegel_et_al_Suppl_Table_4_miR_vs_mRNA.xls-miR_vs_mRNA-Unnamed_62
Caption: Supplementary Data
Genes (16): ACOX2, CGB5, HS3ST1, ILDR1, KLRD1, LILRA6, OR2J2, OSR1, SACK1E, SCIN, SORL1, TCEAL2, TEP1, TIPE3, TLX2, TMC8

Column: supp_gkq718_Kriegel_et_al_Suppl_Table_4_miR_vs_mRNA.xls-miR_vs_mRNA-Unnamed_67
Caption: Supplementary Data
Genes (16): ABCC9, ANKS1B, C6orf118, COL10A1, CREBL2, CRIPTO3, DOCK4, MPP4, MRC1, PIWIL1, PON1, SCIN, SOCS1, SPOCK2, SULF1, ZSWIM2

Column: supp_gkq718_Kriegel_et_al_Suppl_Table_4_miR_vs_mRNA.xls-miR_vs_mRNA-Unnamed_68
Caption: Supplementary Data
Genes (15): ABCC9, ANKS1B, COL10A1, CREBL2, CRIPTO3, DOCK4, MPP4, MRC1, PIWIL1, PON1, SCIN, SOCS1, SPOCK2, SULF1, ZSWIM2

Column: supp_gkq718_Kriegel_et_al_Suppl_Table_4_miR_vs_mRNA.xls-miR_vs_mRNA-Unnamed_73
Caption: Supplementary Data
Genes (18): ADAM11, AGBL4, APOA5, DNAH17, FGFBP1, GABRB2, GPR34, H4C8, KCNA1, KSR1, MMP10, MORN5, PCSK6, SETD6, SMPD3, SPATA6L, VIP, YPEL4

Column: supp_gkq718_Kriegel_et_al_Suppl_Table_4_miR_vs_mRNA.xls-miR_vs_mRNA-Unnamed_74
Caption: Supplementary Data
Genes (16): ADAM11, AGBL4, APOA5, DNAH17, FGFBP1, GABRB2, GPR34, H4C8, KCNA1, KSR1, MMP10, PCSK6, SETD6, SMPD3, VIP, YPEL4

Column: supp_gkq718_Kriegel_et_al_Suppl_Table_4_miR_vs_mRNA.xls-miR_vs_mRNA-Unnamed_85
Caption: Supplementary Data
Genes (21): ALDH1A1, C6orf118, CACNA2D3, CASP12, CCR8, CD2, CDRT15, CER1, DNER, DOCK4, HS3ST1, IGDCC3, KLRD1, LRRC7, NCALD, OPN1LW, PKD2L2, PRIMA1, PRKCB, ST8SIA1, TRHR

Column: supp_gkq718_Kriegel_et_al_Suppl_Table_4_miR_vs_mRNA.xls-miR_vs_mRNA-Unnamed_86
Caption: Supplementary Data
Genes (20): ALDH1A1, CACNA2D3, CASP12, CCR8, CD2, CDRT15, CER1, DNER, DOCK4, HS3ST1, IGDCC3, KLRD1, LRRC7, NCALD, OPN1LW, PKD2L2, PRIMA1, PRKCB, ST8SIA1, TRHR

Column: supp_gkq718_Kriegel_et_al_Suppl_Table_4_miR_vs_mRNA.xls-miR_vs_mRNA-Unnamed_91
Caption: Supplementary Data
Genes (21): C6orf118, DACH2, DDC, DNER, GAS2L2, HLA-DRB1, KLHL14, LMO3, MCF2, NR2E3, OR2T6, PASD1, PCDHA6, PCSK6, PRKCG, PRLH, RGS4, SERPINF2, SLC22A2, TAMALIN, TNFAIP6

Column: supp_gkq718_Kriegel_et_al_Suppl_Table_4_miR_vs_mRNA.xls-miR_vs_mRNA-Unnamed_92
Caption: Supplementary Data
Genes (20): DACH2, DDC, DNER, GAS2L2, HLA-DRB1, KLHL14, LMO3, MCF2, NR2E3, OR2T6, PASD1, PCDHA6, PCSK6, PRKCG, PRLH, RGS4, SERPINF2, SLC22A2, TAMALIN, TNFAIP6

Column: supp_gkq718_Kriegel_et_al_Suppl_Table_4_miR_vs_mRNA.xls-miR_vs_mRNA-Unnamed_97
Caption: Supplementary Data
Genes (24): ADAM18, ADAM8, AGBL4, ANKS1B, C6orf118, CAMK2B, CCL8, CCN5, COL10A1, CRLF1, DOCK4, EMX1, FAXDC2, GRIA4, KRT16, LRRC7, MIA2, NFE2, NKD2, SPACA5B, TCEAL2, TH, TIPE3, TMEM270

Column: supp_gkq718_Kriegel_et_al_Suppl_Table_4_miR_vs_mRNA.xls-miR_vs_mRNA-Unnamed_98
Caption: Supplementary Data
Genes (22): ADAM18, ADAM8, AGBL4, ANKS1B, CAMK2B, CCL8, CCN5, COL10A1, CRLF1, DOCK4, EMX1, GRIA4, KRT16, LRRC7, MIA2, NFE2, NKD2, SPACA5B, TCEAL2, TH, TIPE3, TMEM270

Column: supp_gkq718_Kriegel_et_al_Suppl_Table_4_miR_vs_mRNA.xls-miR_vs_mRNA-Unnamed_104
Caption: Supplementary Data
Genes (21): ALDH1A1, BPIFB2, CCL8, CCN5, CST1, DLX4, FA2H, FCER1G, FGD3, IL7R, IZUMO4, KCNA1, KCNJ4, LRFN2, LRRC27, NKD1, PRIMA1, PRLH, RELN, SPATA6L, TIPE3

Column: supp_gkq718_Kriegel_et_al_Suppl_Table_4_miR_vs_mRNA.xls-miR_vs_mRNA-Unnamed_105
Caption: Supplementary Data
Genes (19): ALDH1A1, BPIFB2, CCL8, CCN5, CST1, DLX4, FA2H, FCER1G, FGD3, IL7R, KCNA1, KCNJ4, LRFN2, LRRC27, NKD1, PRIMA1, PRLH, RELN, TIPE3

Column: supp_gkq718_Kriegel_et_al_Suppl_Table_4_miR_vs_mRNA.xls-miR_vs_mRNA-Unnamed_110; supp_gkq718_Kriegel_et_al_Suppl_Table_4_miR_vs_mRNA.xls-miR_vs_mRNA-Unnamed_111
Caption: Supplementary Data
Genes (13): ALDH1A1, ARMC2, BPIFB2, CDKL4, DPPA5, FGFBP1, KCNJ4, KSR1, LHCGR, NCALD, NKD2, NPAS4, TAMALIN

Column: supp_gkq718_Kriegel_et_al_Suppl_Table_4_miR_vs_mRNA.xls-miR_vs_mRNA-Unnamed_116
Caption: Supplementary Data
Genes (14): ADAM18, ARMC2, CCN5, CSF1, DHH, IGDCC3, MAP1LC3A, MIA2, P4HA3, PKD2L1, SERPINB10, SERPINF1, SLCO1B1, SPATA6L

Column: supp_gkq718_Kriegel_et_al_Suppl_Table_4_miR_vs_mRNA.xls-miR_vs_mRNA-Unnamed_117
Caption: Supplementary Data
Genes (13): ADAM18, ARMC2, CCN5, CSF1, DHH, IGDCC3, MAP1LC3A, MIA2, P4HA3, PKD2L1, SERPINB10, SERPINF1, SLCO1B1

Column: supp_gkq718_Kriegel_et_al_Suppl_Table_4_miR_vs_mRNA.xls-miR_vs_mRNA-Unnamed_122; supp_gkq718_Kriegel_et_al_Suppl_Table_4_miR_vs_mRNA.xls-miR_vs_mRNA-Unnamed_123
Caption: Supplementary Data
Genes (15): ADAM18, ANGPTL4, APOL4, DLX4, DRC11, ENPP6, GKN1, GMPR, KCNK15, NMRK2, PCDHA6, PKD2L2, ROS1, SLC22A2, TH

Column: supp_gkq718_Kriegel_et_al_Suppl_Table_4_miR_vs_mRNA.xls-miR_vs_mRNA-Unnamed_128; supp_gkq718_Kriegel_et_al_Suppl_Table_4_miR_vs_mRNA.xls-miR_vs_mRNA-Unnamed_129
Caption: Supplementary Data
Genes (19): AGBL4, ANKS1B, B4GALNT3, CER1, EMX1, FBP1, GABRG3, GRIA4, IL1R2, KCNJ4, KRT16, MIA2, OSR1, PASD1, PKD2L1, RBP2, REEP2, SLC6A18, VAMP5

Column: supp_gkq718_Kriegel_et_al_Suppl_Table_4_miR_vs_mRNA.xls-miR_vs_mRNA-Unnamed_134
Caption: Supplementary Data
Genes (13): ADAMTS2, AMIGO1, APOA5, AXDND1, HHIPL2, IGDCC3, KRTAP10-10, MAP1LC3C, PRKCB, SACK1E, SCTR, SLC6A18, ZNF221

Column: supp_gkq718_Kriegel_et_al_Suppl_Table_4_miR_vs_mRNA.xls-miR_vs_mRNA-Unnamed_135
Caption: Supplementary Data
Genes (12): ADAMTS2, AMIGO1, APOA5, HHIPL2, IGDCC3, KRTAP10-10, MAP1LC3C, PRKCB, SACK1E, SCTR, SLC6A18, ZNF221

Column: supp_gkq718_Kriegel_et_al_Suppl_Table_4_miR_vs_mRNA.xls-miR_vs_mRNA-Unnamed_140
Caption: Supplementary Data
Genes (17): CD2, CH25H, DACH2, FOXS1, IL1R2, MAGEB2, NEB, RAP1GAP2, RBMXL3, SLC2A5, ST8SIA1, SUCNR1, TCEAL2, TEP1, TNFAIP6, TNN, TPH2

Column: supp_gkq718_Kriegel_et_al_Suppl_Table_4_miR_vs_mRNA.xls-miR_vs_mRNA-Unnamed_141
Caption: Supplementary Data
Genes (16): CD2, CH25H, DACH2, FOXS1, IL1R2, MAGEB2, NEB, RAP1GAP2, SLC2A5, ST8SIA1, SUCNR1, TCEAL2, TEP1, TNFAIP6, TNN, TPH2

Column: supp_gkq718_Kriegel_et_al_Suppl_Table_4_miR_vs_mRNA.xls-miR_vs_mRNA-Unnamed_146; supp_gkq718_Kriegel_et_al_Suppl_Table_4_miR_vs_mRNA.xls-miR_vs_mRNA-Unnamed_147
Caption: Supplementary Data
Genes (13): ADIPOQ, CAMK2B, CCN5, CDKL4, IL1R2, KLHL14, KLRD1, MYL1, OR1G1, PLPP4, RBP2, SCIN, TF

Column: supp_gkq718_Kriegel_et_al_Suppl_Table_4_miR_vs_mRNA.xls-miR_vs_mRNA-Unnamed_152
Caption: Supplementary Data
Genes (19): ABCC9, ANKRD60, ASCL1, CALCRL, CGB1, EDN2, HS3ST1, LMO3, LRFN2, MIA2, MMD2, OR2T6, PKD2L2, PLPP4, RAP1GAP2, RELN, SERPINF1, SP8, TMEM270

Column: supp_gkq718_Kriegel_et_al_Suppl_Table_4_miR_vs_mRNA.xls-miR_vs_mRNA-Unnamed_153
Caption: Supplementary Data
Genes (18): ABCC9, ASCL1, CALCRL, CGB1, EDN2, HS3ST1, LMO3, LRFN2, MIA2, MMD2, OR2T6, PKD2L2, PLPP4, RAP1GAP2, RELN, SERPINF1, SP8, TMEM270

Column: supp_gkq718_Kriegel_et_al_Suppl_Table_4_miR_vs_mRNA.xls-miR_vs_mRNA-Unnamed_158
Caption: Supplementary Data
Genes (13): ARMC2, BPIFB2, CDKL4, DDC, KCNK15, LAMP3, MPP4, MYL1, PSG2, RERG, SMOC1, SPATA6L, VIP

Column: supp_gkq718_Kriegel_et_al_Suppl_Table_4_miR_vs_mRNA.xls-miR_vs_mRNA-Unnamed_159
Caption: Supplementary Data
Genes (12): ARMC2, BPIFB2, CDKL4, DDC, KCNK15, LAMP3, MPP4, MYL1, PSG2, RERG, SMOC1, VIP

Column: supp_gkq718_Kriegel_et_al_Suppl_Table_4_miR_vs_mRNA.xls-miR_vs_mRNA-Unnamed_164
Caption: Supplementary Data
Genes (22): ANGPTL4, APOL4, AXDND1, CACNA2D3, CASP12, CCR8, COL3A1, CYP39A1, DHH, KCNA1, LOXHD1, MMP1, NKD2, OR5K3, PCDHA6, PKD2L1, RAB40A, RYR1, SCTR, SNED1, SORL1, SPATA6L

Column: supp_gkq718_Kriegel_et_al_Suppl_Table_4_miR_vs_mRNA.xls-miR_vs_mRNA-Unnamed_165
Caption: Supplementary Data
Genes (20): ANGPTL4, APOL4, CACNA2D3, CASP12, CCR8, COL3A1, CYP39A1, DHH, KCNA1, LOXHD1, MMP1, NKD2, OR5K3, PCDHA6, PKD2L1, RAB40A, RYR1, SCTR, SNED1, SORL1

Column: supp_gkq718_Kriegel_et_al_Suppl_Table_4_miR_vs_mRNA.xls-miR_vs_mRNA-Unnamed_170
Caption: Supplementary Data
Genes (14): AXDND1, DAZL, DDC, FGFBP1, GRIA4, KRTAP21-2, LANCL3, LOXHD1, MAGI2, PRDM5, SETD6, SNAP91, SP8, TPH2

Column: supp_gkq718_Kriegel_et_al_Suppl_Table_4_miR_vs_mRNA.xls-miR_vs_mRNA-Unnamed_171
Caption: Supplementary Data
Genes (13): DAZL, DDC, FGFBP1, GRIA4, KRTAP21-2, LANCL3, LOXHD1, MAGI2, PRDM5, SETD6, SNAP91, SP8, TPH2

Column: supp_gkq718_Kriegel_et_al_Suppl_Table_4_miR_vs_mRNA.xls-miR_vs_mRNA-Unnamed_176
Caption: Supplementary Data
Genes (20): AQP4, C8B, CASP12, COL3A1, ENTREP1, FCER1G, GNG8, GRIA4, HLA-DOA, ITGAM, MIA2, MYOZ3, NMUR1, PCSK6, SLC2A7, SNAP91, SNED1, SORL1, SPX, ZNF474

Column: supp_gkq718_Kriegel_et_al_Suppl_Table_4_miR_vs_mRNA.xls-miR_vs_mRNA-Unnamed_177
Caption: Supplementary Data
Genes (18): AQP4, C8B, CASP12, COL3A1, FCER1G, GNG8, GRIA4, HLA-DOA, ITGAM, MIA2, MYOZ3, NMUR1, PCSK6, SLC2A7, SNAP91, SNED1, SORL1, ZNF474

Column: supp_gkq718_Kriegel_et_al_Suppl_Table_4_miR_vs_mRNA.xls-miR_vs_mRNA-Unnamed_182; supp_gkq718_Kriegel_et_al_Suppl_Table_4_miR_vs_mRNA.xls-miR_vs_mRNA-Unnamed_183
Caption: Supplementary Data
Genes (22): ABCC9, ADAM8, ADGRF4, ALDH1A1, CD248, CD300C, CDH22, CDRT15, DEPTOR, ETV7, FBP1, GKN1, MAGI2, MAP1LC3C, MMP10, MYBPH, NEB, OR6C4, TEP1, VTCN1, YPEL4, ZNF474

Column: supp_gkq718_Kriegel_et_al_Suppl_Table_4_miR_vs_mRNA.xls-miR_vs_mRNA-Unnamed_188; supp_gkq718_Kriegel_et_al_Suppl_Table_4_miR_vs_mRNA.xls-miR_vs_mRNA-Unnamed_189
Caption: Supplementary Data
Genes (24): ABCC9, AGBL4, ANGPTL4, ANKS1B, CLEC1B, CNGA3, HLA-DRB1, KRTAP21-2, LAMP3, LANCL3, LCN9, LMO1, MAGI2, MAP1LC3C, PCDHA6, PLA2G2F, RAB40A, RGS4, SLCO1B3, SOX9, TMEM178A, TMEM270, TRIM10, YPEL4

Column: supp_gkq718_Kriegel_et_al_Suppl_Table_4_miR_vs_mRNA.xls-miR_vs_mRNA-Unnamed_194; supp_gkq718_Kriegel_et_al_Suppl_Table_4_miR_vs_mRNA.xls-miR_vs_mRNA-Unnamed_195
Caption: Supplementary Data
Genes (8): DNAH17, DPT, ETV7, MMD2, PRIMA1, SERPINF2, SIX3, SNX21
